Gene lists read by software from the paper's tables and supplementary files (Rummagene). Names were converted to human gene symbols, whatever the organism studied; row order is not kept.

Genes (1285): A2M ABCD4 ABCF2 ACAA2 ACACB ACADM ACADVL ACCS ACKR2 ACOT1 ACOT4 ACRBP ACSBG1 ACSF2 ACSF3 ACSL4 ACTR1A ACTR3 ADAM12 ADAM7 ADAMTS10 ADAMTS13 ADAMTSL1 ADAR ADCY6 ADGRA2 ADGRG2 ADH4 ADH5 ADIG ADIPOR2 AFAP1L2 AFF4 AFG3L2 AGK AGL AGPAT5 AGPS AGRN AIFM1 AIFM3 AKAP12 AKAP7 AKIRIN1 ALDH18A1 ALDH1A2 ALDH2 ALDH3B1 ALDH5A1 ALDH7A1 ALKBH2 ALX1 ANKFN1 ANKRD30BL ANKRD33B ANKRD53 ANKS1A ANLN ANO1 ANO2 ANO3 ANO8 ANXA5 ANXA8L1 ANXA9 AP1AR APC APMAP APOA1 APOE APP ARFGAP1 ARHGAP10 ARHGAP20 ARHGAP21 ARHGAP23 ARHGDIB ARHGEF17 ARHGEF28 ARHGEF4 ARID3B ARMC1 ARMC12 ARMH3 ARMH4 ARSF ARSI ASB11 ASB16 ASIC1 ASNSD1 ASPH ASTN1 ASZ1 ATAT1 ATCAY ATIC ATOSA ATP2A2 ATP5PD ATP6AP2 ATP8B3 ATR ATRAID ATXN7L2 AUTS2 AZGP1 B3GALT6 BABAM2 BANK1 BBS12 BBS4 BBS5 BCAR1 BCAS1 BCLAF1 BCR BCS1L BEND7 BEX3 BFAR BGN BICD2 BMP2 BPTF BRAT1 BRD7 BRWD1 BTBD19 BTNL9 BUD31 C10orf67 C11orf21 C12orf56 C14orf39 C1RL C1S C21orf58 C2CD3 C2orf80 C4B C8B C8orf48 C9orf78 CABCOCO1 CABYR CACNA1F CACNB2 CACNG6 CALHM3 CALML4 CAMK2B CAMTA2 CAND2 CAPN15 CAPRIN1 CARM1 CARMIL1 CARNMT1 CASP8AP2 CATSPER1 CBLN2 CCAR1 CCAR2 CCDC13 CCDC142 CCDC159 CCDC160 CCDC169 CCDC170 CCDC178 CCDC18 CCDC183 CCDC187 CCDC195 CCDC40 CCDC57 CCDC78 CCDC88A CCL13 CCL28 CCNB1IP1 CCNK CCP110 CCT3 CD109 CD177 CD22 CD44 CD47 CD72 CD84 CD86 CDC23 CDC25C CDC40 CDCP1 CDH1 CDH15 CDH18 CDH8 CDK5RAP3 CDO1 CDT1 CEP135 CEP15 CEP295NL CEP44 CEP95 CERS3 CES2 CES4A CETP CFAP20 CFAP20DC CFAP43 CFAP47 CFAP57 CFAP74 CFLAR CFP CGNL1 CHAMP1 CHCT1 CHD8 CHRFAM7A CHRND CHTOP CIAPIN1 CIC CIITA CIMIP2C CIMIP5 CINP CISD3 CKAP2 CKAP5 CLCA4 CLCN5 CLDN15 CLK1 CLK4 CLPTM1 CNDP1 CNTLN CNTNAP2 COL23A1 COL5A1 COL6A5 COLEC10 COMMD10 COP1 COPA COQ10B COQ6 CORO1A CORO1C COX17 COX20 CPAP CPD CPOX CPSF1 CPSF6 CPZ CRELD1 CRK CRTAP CRYAA CSDC2 CSNK2A2 CSTF2 CSTPP1 CTNNB1 CTSG CTSS CTSW CTU2 CXXC1 CXorf66 CYB5B CYB5D1 CYB5R3 CYLC1 CYLC2 CYP2C9 CYP3A7 CYP8B1 DAAM2 DAGLA DAND5 DAP3 DARS1 DCAF13 DCAF17 DCLRE1C DDX11 DDX23 DDX59 DDX60L DEFA4 DEK DENND2B DENND2C DENND5A DENND6B DEPP1 DGKA DHDH DIABLO DIAPH1 DIRAS2 DLEC1 DLG4 DLK1 DMKN DMXL1 DMXL2 DNAAF3 DNAI1 DNAJB1 DNAJB12 DNAJC18 DNAJC4 DNTTIP1 DOCK6 DOP1B DPEP1 DPM1 DPP6 DSC1 DSCAML1 DSEL DSG2 DSPP DTX2 DUS4L DUSP12 DUX4 DYNC1LI2 DZANK1 DZIP1L EBF2 ECEL1 ECHS1 ECI1 ECI2 EDRF1 EEF1D EFCAB6 EFHB EGF EGR4 EHD1 EIF1AY EIF2AK4 EIF2B2 EIF2S3 EIF3A EIF3B EIF4A3 EIF4E2 EIF5 ELAC2 ELOVL5 ELP5 EMC8 EMC9 EMD EMG1 EML3 EML6 ENOSF1 ENPEP ENTPD6 EPHA2 EPHB3 EPHB4 EPHB6 EPHX1 EPHX2 EPM2AIP1 ERAL1 ERAS ERI3 ERLIN1 ERN2 ERO1A ERP29 ERP44 ESPN ETFA ETFB ETHE1 ETV6 EXOC3L4 EXOSC4 EZH1 F5 FAM111A FAM120C FAM187B FAM217A FAM32A FAM3D FAM47E-STBD1 FAM91A1 FANCA FANCC FASN FAU FBF1 FBLL1 FBXO16 FBXO25 FBXO47 FBXW9 FEN1 FER1L5 FER1L6 FERMT1 FGA FGD4 FGD5 FGF1 FGF3 FH FKBP15 FKBP3 FKBP4 FMNL2 FPGT-TNNI3K FRA10AC1 FRG2B FRMD5 FRYL FSIP2 FTMT FYB1 FYCO1 FYRD1 FZD2 G3BP2 GABRG2 GABRG3 GAD2 GAGE6 GAL3ST2 GARIN5A GARNL3 GFM1 GFPT1 GGCT GIMAP7 GLDN GLIPR2 GLIS3 GLO1 GLS GMFG GMPPB GNB2 GNL3L GNPTAB GOLGA4 GOLGA6L22 GOLGA8B GORASP1 GPATCH3 GPHN GPI GPR83 GPS1 GPX2 GPX8 GRAMD4 GREB1L GRHPR GRIK5 GRIN2B GRIN3A GRIP1 GRSF1 GSK3A GSS GSTO1 GSTP1 GTF2I GTPBP10 GTSF1 GXYLT2 GYG1 HACL1 HADH HAGHL HAL HARS1 HBB HDGFL2 HEATR5B HEATR6 HECTD1 HECTD4 HECW1 HEPHL1 HERC1 HES4 HEXD HEXIM2 HGS HIBCH HINT1 HJURP HLA-A HLA-B HLA-C HLA-DPB1 HLA-DQB1 HLA-DRB1 HM13 HMGB1 HMGN4 HNF1A HNRNPA0 HNRNPL HOXB3 HOXC10 HP1BP3 HPRT1 HRG HRH2 HSD17B10 HSD17B4 HSPA4L HSPB7 IARS1 ICA1 ID2 IER3IP1 IFITM5 IFNAR2 IFT172 IGF1R IGFBP7 IGSF22 IL18RAP IL19 IL31RA ILF2 IMMP1L IMP4 INPP5A IPO7 IQANK1 IQGAP1 IQGAP3 IQUB IRAK1 IRF6 ITGA3 ITGAL ITGB1BP1 IVD KAT2B KATNAL1 KCNMB3 KCNN4 KCTD8 KDM4D KHDC4 KIAA0753 KIAA1586 KIAA1755 KIF23 KIR2DL4 KLHL26 KLK12 KLK7 KMT2A KPNA2 KRIT1 KTN1 L3MBTL4 LAMA1 LAMA3 LARP1 LBR LCN9 LCORL LDB1 LETM1 LIAS LILRB2 LIN7A LIN9 LIPE LIPI LIPN LMAN2 LMTK3 LOC102724023 LOC102724159 LONP2 LPAR2 LRIF1 LRRC3B LSG1 LTB4R2 LUZP2 LYZ LZTS2 M1AP MAGEA4 MAGEL2 MAN1C1 MAN2B1 MAP1S MAP3K10 MAP3K21 MAP7D3 MAPKAP1 MAT2A MAT2B MCCC2 MCM3 MCM9 MCUB ME2 MED13L MED16 MED17 MEIOSIN MELTF MESD METTL5 MFSD1 MGAT4C MGP MIEF2 MINK1 MIPEP MISP MKKS MLH1 MMD2 MMP14 MMP16 MMP26 MMS22L MOSPD2 MRE11 MROH8 MRPL11 MRPL17 MRPL19 MRPL2 MRPL24 MRPL28 MRPL37 MRPL38 MRPL44 MRPL55 MRPL9 MRPS15 MRPS2 MRPS27 MRPS31 MRPS35 MRTFB MSH6 MSL3B MSS51 MT-ATP8 MT-ND2 MT4 MTA2 MTAP MTCL2 MTDH MTFR2 MTHFD1 MTHFD2L MTHFSD MTMR4 MTRF1L MUC16 MUC2 MUC7 MUCL1 MYBPC3 MYL6B MYLK3 MYO15B MYO1F MYO3A MYOC MYPN NAA15 NACAD NAMPT NAP1L1 NAPRT NASP NAT10 NAV1 NCAPD3 NCEH1 NCLN NCMAP NCSTN NDUFA12 NDUFA3 NDUFAF4 NDUFB10 NDUFS1 NEBL NEDD4L NEK11 NELFA NELFE NEMF NFKBIB NFX1 NIPAL1 NIPSNAP3B NISCH NLRP13 NLRP3 NME9 NMT1 NOL7 NOL8 NPR2 NR5A1 NRG1 NRGN NT5C3A NT5M NUDCD1 NUDT8 NUP160 NUP210 NUP98 NYNRIN ODAD4 OGFOD1 OGFOD3 OPA1 OR10Z1 OR1I1 OR1L1 OR2M5 OR2V2 OR52E5 OR5T2 OR8H2 OR8K5 OSCAR OVCH1 P3H1 P4HA3 PAAF1 PAK1IP1 PALM3 PANX2 PAPOLB PARD3B PATE3 PATJ PAX7 PAXBP1 PCDH19 PCDHA7 PCDHGA6 PCDHGB1 PCF11 PCMTD1 PCSK9 PDCD6IP PDCL PDE1A PDE2A PDE6C PDHB PDIA2 PDIA4 PDILT PDP1 PDXK PEAK1 PEG3 PEPD PEX14 PEX2 PFKP PFN2 PGBD2 PGC PGD PGF PGGHG PGM3 PHF2 PHF21A PHF8 PIAS2 PIDD1 PIEZO2 PIK3C2A PINLYP PIPOX PISD PITRM1 PJA1 PKD2 PKMYT1 PKN2 PKP2 PLA2G3 PLA2R1 PLAUR PLCXD2 PLD3 PLEKHA6 PMPCA PNMA5 POGLUT2 POGLUT3 POLA2 POLD2 POLD3 POLE3 POLN POLQ POLR1D POLR1E POLR1G POLR2A POPDC1 POTEC PPA1 PPA2 PPFIA2 PPIG PPM1E PPM1L PPM1N PPP1CC PPP1R11 PPP1R13B PPP1R14A PPP1R1B PPP1R3E PPP2CB PPRC1 PRDM10 PRDM11 PRDM15 PRDX6 PRICKLE3 PRIMPOL PRKAR2A PRMT9 PROK1 PRPF31 PRRT2 PRSS22 PSG9 PSMA1 PSMA8 PSMB10 PSMB6 PSMC1 PSMC3 PSMC4 PSMC5 PSMD12 PSMD4 PSMF1 PTCD2 PTCD3 PTCH1 PTEN PTGES3 PTPN1 PTPRT PTRHD1 PTTG1IP PUF60 PUS7L PXDN PYCR3 PYM1 RAB11FIP3 RAB11FIP4 RAB21 RAB3GAP1 RAB3IP RAB5A RAB6B RAB7A RAG1 RALYL RAPGEF3 RAPGEFL1 RASIP1 RASL10A RASL11A RBM14 RBM28 RBM39 RBM47 RBM4B RBMX RCC1 RCC2 RD3 RDH11 RDH14 RECQL REM2 REPIN1 REV3L REXO2 RFC1 RFC2 RGL2 RGS11 RGS6 RHOC RHOT2 RHOXF1 RHPN2 RIC3 RILPL2 RIMS1 RIOK3 RMI1 RNF157 RNF207 RNF222 RNF223 RNH1 RO60 ROBO3 ROCK1 ROS1 RPA4 RPAP2 RPL10 RPL23A RPL3 RPL34 RPL5 RPL9 RPS6KC1 RSF1 RSL1D1 RSPO2 RTL4 RTL8B RUVBL1 RUVBL2 S100A5 SACK1G SACS SAMM50 SAMTOR SAP30BP SAXO6 SAYSD1 SBNO2 SCAMP4 SCARB2 SCARF1 SCARF2 SCN1A SCN3A SCN7A SCRIB SDAD1 SEC13 SEC62 SELENBP1 SEMG2 SENP7 SENP8 SERPINB11 SERPING1 SERPINH1 SETD1B SF1 SFI1 SFXN1 SFXN2 SGK2 SGPL1 SGSM2 SH3D19 SH3GL2 SH3GL3 SHC1 SHISA2 SHOC2 SIDT2 SIGLEC5 SIL1 SIPA1L2 SIRAL1 SKA1 SKP1 SLC16A12 SLC16A7 SLC1A6 SLC22A4 SLC24A3 SLC25A14 SLC25A18 SLC25A3 SLC25A45 SLC26A5 SLC2A7 SLC30A9 SLC33A1 SLC38A4 SLC45A4 SLC46A2 SLC4A11 SLC4A8 SLC5A4 SLC66A2 SLC67A2 SLC8B1 SLITRK4 SMAD6 SMARCA2 SMG1 SMIM17 SMYD2 SNRK SNRPA SNRPE SNW1 SNX33 SOCS7 SOX6 SP100 SPATA31D1 SPATA31H1 SPATS2L SPEF2 SPEG SPEN SPHKAP SPIDR SPMAP2 SPON1 SRCAP SRPRB SRRM3 SRRT SRSF3 SRSF4 SRSF5 SRY SSH2 SSR1 SSRP1 ST3GAL6 ST6GALNAC1 ST8SIA1 STARD8 STARD9 STK17A STMN4 STOML2 STRAP STRN STT3B STX7 STXBP3 SUCLG2 SUGP2 SULT1A4 SULT2B1 SUPT20H SUSD6 SWAP70 SWI5 SYDE2 SYNCRIP SYNGR2 SYNJ1 SYT5 SYT8 SZT2 TACO1 TACSTD2 TALDO1 TBC1D10C TBC1D5 TBPL2 TBXT TCAF2 TCEANC TEDDM1 TEKTL1 TENT2 TEX13D TF TFAM TFAP4 TFB1M TFB2M TFPI2 TFPT TGM7 TGOLN2 THAP11 THAP5 THNSL2 THOC5 THOP1 THRB THSD4 THSD7A TIAL1 TIMM50 TIMM9 TIMMDC1 TINAGL1 TLCD3A TLE4 TLK1 TLR3 TLR7 TMCC1 TMCC2 TMEM121 TMEM123 TMEM131 TMEM132E TMEM192 TMEM200C TMEM214 TMEM220 TMEM271 TMEM37 TMEM38B TMEM43 TMEM91 TMEM94 TMX1 TMX2 TNFAIP8 TNFRSF11A TNFSF13 TNIK TNMD TNNI2 TNPO2 TOP1 TP63 TPM2 TPR TPTE2 TRAIP TRDMT1 TRIM21 TRIM22 TRIM33 TRIM4 TRIM62 TRIM66 TRIP13 TRIR TRMT5 TSFM TSPAN19 TSPAN6 TTC12 TTC8 TTLL11 TTLL5 TUBB6 TUBG1 TXNDC17 TXNDC8 TXNRD3 U2AF2 UBA2 UBE2J2 UBE3C UBE4A UBLCP1 UBN2 UBR2 UFC1 UGT3A1 UPF3B UQCRFS1 USP11 USP14 USP2 USP28 USP29 USP31 USP34 USP39 VIPR2 VPS13D VPS18 VPS26A VPS26B VPS53 VSIR VWA3A WDR1 WDR17 WDR19 WDR41 WDR53 WDR7 WDR87 WHRN WNK2 WNK3 WNT2B WNT8A WNT8B WSCD1 WWC2 XDH XRCC1 YARS1 YARS2 YDJC YIPF5 ZBED11 ZBTB18 ZBTB6 ZC3H11A ZC3H3 ZC3HAV1L ZCCHC17 ZCCHC8 ZDHHC17 ZDHHC6 ZFHX3 ZFP2 ZFPL1 ZFTRAF1 ZHX1-C8orf76 ZKSCAN2 ZKSCAN5 ZNF175 ZNF207 ZNF232 ZNF250 ZNF254 ZNF283 ZNF354B ZNF446 ZNF467 ZNF469 ZNF473 ZNF521 ZNF550 ZNF574 ZNF587 ZNF594 ZNF660 ZNF676 ZNF785 ZNF792 ZNF808 ZNF835 ZNF836 ZNF84 ZNF875 ZNF891 ZNF93 ZRANB1 ZSWIM5 ZUP1
Column: 11658_2024_636_MOESM1_ESM.xlsx-targets-IgG-Gene_names

Genes (2405): A2M ABCA9 ABCC3 ABCC9 ABCD4 ABCE1 ABCF1 ABCF2 ABCF3 ABHD10 ABHD14A-ACY1 ABI3BP ABO ABRAXAS2 ACAA2 ACACB ACADM ACADVL ACAT1 ACCS ACE ACKR2 ACOT1 ACOT4 ACRBP ACSBG1 ACSF2 ACSF3 ACSL4 ACSM4 ACTL7B ACTN1 ACTN4 ACTR1A ACTR3 ADAM12 ADAM7 ADAMTS10 ADAMTS13 ADAMTS18 ADAMTS2 ADAMTS20 ADAMTSL1 ADAR ADCY6 ADCY7 ADGRA2 ADGRB1 ADGRF3 ADGRG2 ADGRG3 ADH4 ADH5 ADIG ADIPOR2 AFAP1L2 AFF4 AFG3L2 AGAP1 AGGF1 AGK AGL AGPAT5 AGPS AGRN AHCY AHNAK AIFM1 AIFM3 AK2 AK9 AKAP12 AKAP6 AKAP7 AKAP9 AKIP1 AKIRIN1 ALB ALDH18A1 ALDH1A2 ALDH2 ALDH3B1 ALDH5A1 ALDH7A1 ALDOA ALKBH2 ALPK2 ALX1 ALYREF AMOT ANAPC1 ANAPC2 ANKFN1 ANKRD11 ANKRD12 ANKRD18B ANKRD2 ANKRD26 ANKRD28 ANKRD30BL ANKRD31 ANKRD33B ANKRD36B ANKRD42 ANKRD53 ANKS1A ANKS3 ANLN ANO1 ANO2 ANO3 ANO8 ANXA1 ANXA11 ANXA2 ANXA5 ANXA8L1 ANXA9 AOAH AP1AR AP1B1 AP2A1 AP2B1 AP4E1 APC APC2 APLF APMAP APOA1 APOBEC3G APOE APP AREL1 ARFGAP1 ARG1 ARHGAP10 ARHGAP20 ARHGAP21 ARHGAP23 ARHGAP5 ARHGDIB ARHGEF15 ARHGEF17 ARHGEF28 ARHGEF4 ARID2 ARID3B ARID5B ARMC1 ARMC12 ARMH3 ARMH4 ARPP21 ARSF ARSI ASB11 ASB16 ASH2L ASIC1 ASIC5 ASNSD1 ASPH ASPM ASPNAT ASTN1 ASXL2 ASZ1 ATAD2B ATAD3A ATAT1 ATCAY ATG2B ATIC ATL3 ATOSA ATP10D ATP1B1 ATP2A2 ATP5F1A ATP5F1B ATP5PB ATP5PD ATP6AP2 ATP6V0D2 ATP8B3 ATR ATRAID ATXN10 ATXN2L ATXN7L2 AUTS2 AZGP1 B3GALT6 BABAM2 BANK1 BAZ2A BBS12 BBS4 BBS5 BCAP29 BCAP31 BCAR1 BCAS1 BCKDK BCL11B BCLAF1 BCO2 BCOR BCORL1 BCR BCS1L BDP1 BEGAIN BEND5 BEND7 BEX3 BFAR BGN BICD2 BLK BLTP1 BLTP3B BMP2 BMP7 BOC BOD1L1 BOP1 BPNT2 BPTF BRAT1 BRCA2 BRD7 BRDT BRF1 BRINP1 BRPF1 BRPF3 BRWD1 BSG BSN BTBD19 BTG1 BTNL9 BUD31 C10orf67 C11orf21 C11orf96 C12orf56 C14orf39 C17orf100 C17orf75 C1RL C1S C1orf162 C1orf53 C1orf94 C21orf58 C2CD3 C2CD5 C2orf80 C3 C4B C8B C8orf48 C9orf78 CABCOCO1 CABIN1 CABYR CACNA1B CACNA1C CACNA1F CACNB2 CACNG6 CADPS CALD1 CALHM3 CALML4 CAMK2B CAMSAP1 CAMTA2 CAND2 CANX CAPN15 CAPRIN1 CAPZB CARM1 CARMIL1 CARNMT1 CASP8AP2 CATSPER1 CBLN2 CCAR1 CCAR2 CCDC13 CCDC142 CCDC15 CCDC159 CCDC160 CCDC169 CCDC170 CCDC172 CCDC177 CCDC178 CCDC18 CCDC183 CCDC185 CCDC187 CCDC191 CCDC195 CCDC30 CCDC40 CCDC57 CCDC63 CCDC66 CCDC73 CCDC74A CCDC78 CCDC86 CCDC88A CCDC88C CCDC90B CCL13 CCL16 CCL28 CCNB1IP1 CCNK CCP110 CCSER2 CCT2 CCT3 CCT6A CCT6B CCT7 CCT8 CD109 CD177 CD22 CD320 CD44 CD47 CD72 CD84 CD86 CDADC1 CDC23 CDC25C CDC40 CDCP1 CDH1 CDH11 CDH15 CDH18 CDH23 CDH8 CDK1 CDK11A CDK12 CDK13 CDK14 CDK15 CDK5RAP3 CDKL5 CDO1 CDT1 CDYL CELSR1 CEMIP2 CENPE CENPF CEP135 CEP15 CEP290 CEP295NL CEP350 CEP44 CEP95 CERS3 CES2 CES4A CETP CFAP20 CFAP20DC CFAP43 CFAP46 CFAP47 CFAP54 CFAP57 CFAP61 CFAP65 CFAP69 CFAP74 CFAP97D1 CFLAR CFP CFTR CGNL1 CHAF1A CHAMP1 CHCT1 CHD3 CHD4 CHD7 CHD8 CHGB CHPF CHPF2 CHRFAM7A CHRNA6 CHRND CHTOP CIAPIN1 CIC CIITA CIMIP2C CIMIP5 CINP CISD3 CKAP2 CKAP5 CLASRP CLCA4 CLCN2 CLCN5 CLDN15 CLEC12A CLIP1 CLK1 CLK4 CLMN CLPTM1 CLTC CLYBL CMYA5 CNDP1 CNGA3 CNOT12 CNTLN CNTN2 CNTNAP2 CNTNAP5 COBLL1 COL11A2 COL12A1 COL18A1 COL19A1 COL1A2 COL23A1 COL24A1 COL25A1 COL2A1 COL4A3 COL5A1 COL6A3 COL6A5 COL6A6 COLEC10 COMMD10 COP1 COPA COPG1 COQ10B COQ5 COQ6 CORO1A CORO1C COX17 COX20 COX4I2 CPAMD8 CPAP CPD CPLANE1 CPOX CPSF1 CPSF6 CPZ CRBN CRELD1 CRK CRKL CRTAP CRY1 CRYAA CS CSDC2 CSF2RB CSMD3 CSNK2A2 CSTF2 CSTF3 CSTPP1 CTNNB1 CTSD CTSG CTSS CTSW CTTN CTU2 CUL4B CUX1 CXCL6 CXXC1 CXorf49 CXorf66 CYB5B CYB5D1 CYB5R3 CYLC1 CYLC2 CYP1B1 CYP21A2 CYP2A13 CYP2C9 CYP2E1 CYP3A4 CYP3A7 CYP8B1 DAAM2 DAB2IP DAGLA DAND5 DAP3 DARS1 DBN1 DCAF13 DCAF17 DCAF6 DCC DCLK2 DCLRE1C DDI2 DDOST DDX11 DDX17 DDX21 DDX23 DDX39B DDX3X DDX3Y DDX53 DDX59 DDX60 DDX60L DECR1 DEFA4 DEK DENND2B DENND2C DENND5A DENND6B DEPDC5 DEPP1 DGKA DGKB DGKD DHDH DHRS7B DHX29 DHX30 DHX33 DHX36 DHX9 DIABLO DIAPH1 DICER1 DIP2C DIRAS2 DIS3L DLEC1 DLG4 DLK1 DLST DMAC2L DMKN DMRTA1 DMTF1 DMXL1 DMXL2 DNAAF2 DNAAF3 DNAH14 DNAH17 DNAH3 DNAH5 DNAH6 DNAH8 DNAI1 DNAJB1 DNAJB12 DNAJC18 DNAJC4 DNHD1 DNM2 DNMBP DNMT3A DNTTIP1 DNTTIP2 DOCK11 DOCK3 DOCK6 DOCK9 DOP1B DPEP1 DPM1 DPP6 DRC8 DRG1 DSC1 DSCAM DSCAML1 DSEL DSG2 DSP DSPP DST DTX2 DUS4L DUSP12 DUX4 DYNC1H1 DYNC1LI2 DZANK1 DZIP1L EBF2 ECEL1 ECH1 ECHS1 ECI1 ECI2 ECSIT EDRF1 EEA1 EEF1A1 EEF1D EEF2 EFCAB5 EFCAB6 EFHB EFNA5 EGF EGR4 EHD1 EHMT1 EIF1AX EIF1AY EIF2AK3 EIF2AK4 EIF2B2 EIF2S1 EIF2S3 EIF3A EIF3B EIF3C EIF3E EIF3I EIF4A3 EIF4E2 EIF5 EIPR1 ELAC2 ELMO2 ELOVL5 ELP4 ELP5 EMC1 EMC8 EMC9 EMD EMG1 EMILIN2 EML3 EML6 ENAM ENKUR ENO1 ENOSF1 ENPEP ENTPD6 EPB41L1 EPB41L2 EPHA2 EPHA3 EPHA4 EPHA5 EPHB3 EPHB4 EPHB6 EPHX1 EPHX2 EPM2AIP1 EPPK1 ERAL1 ERAP1 ERAS ERBIN ERI3 ERICH1 ERLIN1 ERN2 ERO1A ERP29 ERP44 ESPN ETAA1 ETFA ETFB ETHE1 ETV6 EVI5L EWSR1 EXOC3L4 EXOC5 EXOSC4 EXPH5 EZH1 EZR F10 F5 FADD FAM111A FAM120C FAM135A FAM135B FAM184A FAM187B FAM194C FAM217A FAM32A FAM3D FAM47E-STBD1 FAM53B FAM90A1 FAM91A1 FANCA FANCC FANCE FANCM FARSB FASN FAT2 FAT4 FAU FBF1 FBLL1 FBLN1 FBN3 FBXL7 FBXO16 FBXO25 FBXO43 FBXO45 FBXO47 FBXW9 FEN1 FER1L5 FER1L6 FERMT1 FGA FGB FGD2 FGD4 FGD5 FGD6 FGF1 FGF3 FGF7 FGFR1 FGL1 FH FHL2 FIGN FKBP10 FKBP15 FKBP3 FKBP4 FLG FLI1 FLNA FLNB FLNC FLT4 FMNL2 FN1 FNDC1 FPGT-TNNI3K FRA10AC1 FRG2B FRMD5 FRYL FSIP2 FTMT FXR1 FYB1 FYCO1 FYRD1 FZD2 FZD3 G3BP2 GABRG2 GABRG3 GAD2 GAGE6 GAL3ST2 GALNT15 GALNT2 GAPDH GARIN5A GARNL3 GAS2L2 GBGT1 GCOM1 GEN1 GFAP GFM1 GFPT1 GFY GGCT GIGYF1 GIMAP7 GLDN GLIPR2 GLIS1 GLIS3 GLMP GLO1 GLS GMFG GMPPB GNAS GNAT1 GNB2 GNL3 GNL3L GNPTAB GOLGA3 GOLGA4 GOLGA6L22 GOLGA8B GOLGB1 GORASP1 GPATCH3 GPATCH8 GPBP1L1 GPHN GPI GPR149 GPR179 GPR83 GPS1 GPX2 GPX8 GRAMD4 GRAPL GREB1L GRHL3 GRHPR GRIA2 GRIK5 GRIN2B GRIN2C GRIN3A GRIP1 GRIPAP1 GRK2 GRM3 GRSF1 GSK3A GSS GSTM3 GSTO1 GSTP1 GTF2I GTPBP10 GTSF1 GUCD1 GXYLT2 GYG1 H1-2 H1-4 H1-5 H2AZ2 H3-3B H4C8 HACL1 HADH HADHB HAGHL HAL HARS1 HBA1 HBA2 HBB HDC HDGFL2 HEATR1 HEATR5B HEATR6 HECTD1 HECTD4 HECW1 HELLS HELQ HEPHL1 HERC1 HES2 HES4 HEXD HEXIM2 HGS HIBCH HINT1 HIPK2 HIVEP1 HIVEP2 HJURP HLA-A HLA-B HLA-C HLA-DPB1 HLA-DQB1 HLA-DRB1 HLA-DRB3 HLA-DRB5 HM13 HMCN1 HMCN2 HMGB1 HMGN4 HNF1A HNRNPA0 HNRNPA1 HNRNPA2B1 HNRNPAB HNRNPC HNRNPD HNRNPH1 HNRNPL HNRNPM HNRNPU HOXA5 HOXB3 HOXC10 HP HP1BP3 HPR HPRT1 HR HRG HRH2 HRNR HSD17B10 HSD17B4 HSP90AA1 HSPA4L HSPA5 HSPA8 HSPB3 HSPB7 HSPD1 HSPH1 HYDIN IARS1 ICA1 ICE1 ID2 IDE IDH3G IER3IP1 IFITM5 IFNAR2 IFT172 IFT54 IGF1R IGF2BP1 IGFBP7 IGFN1 IGHMBP2 IGLL5 IGSF22 IL18RAP IL19 IL3 IL31RA ILF2 IMMP1L IMMT IMP4 INA INO80 INPP5A INPP5B INPP5F INSR INSRR INTS13 IPCEF1 IPO7 IPO8 IQANK1 IQGAP1 IQGAP3 IQSEC2 IQUB IRAG2 IRAK1 IRF6 ITGA3 ITGA6 ITGA7 ITGAL ITGB1 ITGB1BP1 ITGB2 ITGB6 ITSN1 IVD JAG1 JAK1 JCAD JUP KALRN KANSL1 KARS1 KAT14 KAT2B KAT6A KATNAL1 KATNAL2 KAZALD1 KCNJ10 KCNMA1 KCNMB3 KCNN4 KCNQ3 KCNT1 KCTD8 KDM2B KDM4D KDM8 KHDC4 KHDRBS1 KHSRP KIAA0753 KIAA0930 KIAA1549 KIAA1586 KIAA1755 KIF16B KIF1A KIF1B KIF20B KIF23 KIF5C KIR2DL3 KIR2DL4 KLHL26 KLHL31 KLK12 KLK13 KLK2 KLK6 KLK7 KMO KMT2A KMT2C KPNA2 KPNA3 KPNA7 KRIT1 KRT18 KRT37 KRT6A KRT8 KTN1 KYAT1 L3MBTL4 LAMA1 LAMA2 LAMA3 LAP3 LARP1 LARP4 LARP7 LBR LCA5 LCN9 LCORL LDB1 LDHB LDLR LEKR1 LETM1 LIAS LILRA6 LILRB2 LILRB5 LIN7A LIN9 LIPE LIPI LIPN LITAF LMAN2 LMNA LMNB1 LMO7 LMTK3 LOC102724023 LOC102724159 LONP1 LONP2 LONRF1 LPA LPAR2 LRCOL1 LRIF1 LRP1 LRP1B LRP5 LRPPRC LRRC10B LRRC32 LRRC3B LRRC53 LRRC59 LRRC63 LRRC7 LRRK2 LSG1 LSM14A LTB4R2 LTF LUZP2 LYZ LZTS2 LZTS3 M1AP MACC1 MACF1 MADD MAGEA4 MAGEB17 MAGEL2 MAN1C1 MAN2B1 MAP1S MAP3K10 MAP3K21 MAP3K4 MAP4 MAP7D3 MAPK10 MAPK8IP1 MAPKAP1 MARCOL MARF1 MARK2 MAST4 MAT2A MAT2B MBD3L2 MCCC2 MCF2 MCM3 MCM6 MCM7 MCM9 MCTP2 MCUB MDH2 ME2 MECOM MED12 MED13L MED16 MED17 MEIOSIN MELTF MESD METTL5 MFSD1 MGAT4C MGP MIA3 MIEF2 MINAR2 MINK1 MIPEP MISP MKKS MLH1 MLIP MMADHC MMD2 MMP14 MMP16 MMP26 MMS22L MOGAT2 MON2 MORC2 MOSPD2 MPHOSPH8 MPO MRE11 MROH8 MRPL11 MRPL17 MRPL19 MRPL2 MRPL24 MRPL28 MRPL37 MRPL38 MRPL44 MRPL55 MRPL58 MRPL9 MRPS15 MRPS2 MRPS27 MRPS31 MRPS35 MRPS7 MRTFB MSH2 MSH6 MSL3B MSN MSS51 MT-ATP8 MT-CO2 MT-CYB MT-ND2 MT1B MT4 MTA2 MTAP MTCL1 MTCL2 MTDH MTERF4 MTFR2 MTHFD1 MTHFD1L MTHFD2L MTHFSD MTIF2 MTMR1 MTMR4 MTOR MTRF1L MTRR MUC16 MUC19 MUC2 MUC3A MUC7 MUCL1 MYBBP1A MYBPC3 MYH1 MYH10 MYH11 MYH13 MYH14 MYH15 MYH16 MYH2 MYH4 MYH8 MYH9 MYL6B MYLK3 MYLK4 MYO15B MYO1B MYO1C MYO1F MYO3A MYO6 MYO7A MYOC MYOF MYORG MYPN MYRFL NAA15 NACAD NALF1 NALF2 NAMPT NAP1L1 NAP1L4 NAPRT NASP NAT10 NAV1 NAV2 NBEAL1 NBPF4 NCAM2 NCAPD3 NCEH1 NCLN NCMAP NCOA4 NCOR2 NCSTN NDRG4 NDUFA12 NDUFA3 NDUFA5 NDUFAF4 NDUFB10 NDUFB5 NDUFC1 NDUFS1 NEB NEBL NEDD4L NEFH NEFM NEGR1 NEK11 NEK4 NELFA NELFE NEMF NFKBIB NFS1 NFX1 NHSL1 NIBAN1 NIBAN2 NID2 NIN NIPAL1 NIPSNAP3B NISCH NLRC4 NLRP1 NLRP13 NLRP2 NLRP3 NME1 NME9 NMT1 NOL4 NOL7 NOL8 NOLC1 NOP2 NOTCH3 NPR2 NPRL2 NR5A1 NR6A1 NRAP NRDE2 NRG1 NRGN NRK NRP1 NSD1 NT5C2 NT5C3A NT5E NT5M NTNG2 NTRK3 NUCLEOLIN NUDCD1 NUDT8 NUGGC NUP153 NUP160 NUP210 NUP98 NWD2 NXF3 NXPE1 NYNRIN OBP2B OBSCN OCIAD1 ODAD4 ODF4 OGFOD1 OGFOD3 OIT3 ONECUT2 OPA1 OR10G7 OR10Z1 OR1I1 OR1L1 OR2M5 OR2S2 OR2V2 OR3A3 OR51F1 OR52E5 OR5A2 OR5T2 OR8H2 OR8K5 OSBPL1A OSCAR OVCH1 P3H1 P4HA3 PAAF1 PABPC1 PABPC4 PABPN1 PAK1IP1 PALD1 PALM3 PANX2 PAPOLB PARD3B PARG PARP6 PATE3 PATJ PAX4 PAX7 PAXBP1 PCBP1 PCDH19 PCDHA7 PCDHGA6 PCDHGB1 PCF11 PCLO PCMTD1 PCSK9 PDCD6IP PDCD7 PDCL PDE12 PDE1A PDE2A PDE4C PDE6C PDGFRA PDGFRB PDHB PDIA2 PDIA4 PDIA6 PDILT PDLIM7 PDP1 PDS5A PDXK PEAK1 PEG3 PENK PEPD PEX14 PEX2 PFKFB3 PFKP PFN2 PGAM1 PGAM5 PGBD2 PGC PGD PGF PGGHG PGM3 PGRMC1 PHB1 PHB2 PHC3 PHF14 PHF2 PHF21A PHF8 PHIP PIAS2 PIDD1 PIEZO2 PIK3C2A PIK3R5 PINLYP PIPOX PISD PITRM1 PITX2 PIWIL1 PJA1 PKD1 PKD1L2 PKD2 PKHD1 PKM PKMYT1 PKN2 PKP2 PLA2G3 PLA2G4A PLA2R1 PLAUR PLCB2 PLCB4 PLCD3 PLCH1 PLCH2 PLCL1 PLCXD2 PLD3 PLEC PLEKHA6 PLEKHG4B PLEKHH2 PLPPR3 PLRG1 PLVAP PLXDC1 PLXNA3 PLXNA4 PMPCA PMS1 PNLIPRP1 PNMA5 PNPT1 POC5 POGLUT1 POGLUT2 POGLUT3 POLA1 POLA2 POLD1 POLD2 POLD3 POLE3 POLG POLN POLQ POLR1D POLR1E POLR1G POLR2A POP1 POPDC1 POTEC POTEE POTEF PP2D1 PPA1 PPA2 PPFIA1 PPFIA2 PPFIBP1 PPIB PPIG PPIL1 PPIP5K2 PPM1E PPM1L PPM1N PPP1CC PPP1R11 PPP1R12B PPP1R13B PPP1R14A PPP1R1B PPP1R3E PPP2CB PPP2R2B PPP4R4 PPRC1 PRDM10 PRDM11 PRDM15 PRDM7 PRDM9 PRDX1 PRDX4 PRDX6 PRICKLE3 PRIMPOL PRKAR2A PRKCSH PRKDC PRMT5 PRMT9 PROK1 PROS1 PROX2 PRPF31 PRPF40A PRPF8 PRRC2B PRRT2 PRSS22 PRSS51 PSAT1 PSG9 PSMA1 PSMA3 PSMA8 PSMB10 PSMB6 PSMC1 PSMC2 PSMC3 PSMC4 PSMC5 PSMD12 PSMD4 PSMF1 PTBP1 PTCD2 PTCD3 PTCH1 PTCH2 PTEN PTGES3 PTGFRN PTGIS PTK6 PTPN1 PTPRT PTPRZ1 PTRHD1 PTTG1IP PUF60 PUM1 PUM2 PUS7L PXDN PYCR3 PYM1 RAB10 RAB11B RAB11FIP3 RAB11FIP4 RAB21 RAB2A RAB3C RAB3GAP1 RAB3IP RAB5A RAB6B RAB7A RAB8B RABL3 RAC2 RAD51B RAG1 RALYL RAN RANBP3L RAP1A RAPGEF1 RAPGEF3 RAPGEFL1 RAPH1 RARS1 RASGRP4 RASIP1 RASL10A RASL11A RASSF9 RB1CC1 RBBP6 RBBP8 RBL2 RBM14 RBM28 RBM39 RBM47 RBM4B RBM7 RBMX RBPJL RCC1 RCC2 RCOR1 RD3 RDH11 RDH14 RDX RECQL REG3G REM1 REM2 REPIN1 REV3L REXO2 RFC1 RFC2 RGL2 RGL4 RGPD3 RGS11 RGS19 RGS20 RGS6 RHD RHOC RHOT2 RHOXF1 RHPN1 RHPN2 RIC3 RILPL2 RIMKLB RIMS1 RIMS2 RIN3 RIOK3 RMDN1 RMI1 RMND1 RNASEH2B RNF114 RNF14 RNF157 RNF187 RNF207 RNF213 RNF222 RNF223 RNH1 RO60 ROBO3 ROCK1 ROS1 RPA4 RPAP1 RPAP2 RPL10 RPL10A RPL13 RPL13A RPL14 RPL17 RPL18 RPL23A RPL24 RPL26L1 RPL27 RPL27A RPL3 RPL34 RPL5 RPL6 RPL7 RPL7A RPL8 RPL9 RPLP0 RPS18 RPS19 RPS2 RPS25 RPS3 RPS3A RPS4X RPS6 RPS6KA4 RPS6KC1 RPS8 RPS9 RRP1B RRP7A RSF1 RSL1D1 RSPO2 RTL4 RTL8B RTN1 RTN4 RTN4IP1 RTN4RL1 RUVBL1 RUVBL2 RYR2 S100A5 SACK1G SACK1H SACS SAMM50 SAMSN1 SAMTOR SAP18 SAP30BP SAR1A SAR1B SARNP SAXO6 SAYSD1 SBDS SBNO2 SCAMP4 SCAND3 SCARB2 SCARF1 SCARF2 SCN1A SCN2A SCN3A SCN7A SCNM1 SCO1 SCRIB SDAD1 SDHA SDHB SEC13 SEC14L1 SEC62 SELENBP1 SEMA3A SEMA5A SEMA6D SEMG2 SENP5 SENP7 SENP8 SERPINB11 SERPINC1 SERPING1 SERPINH1 SET SETBP1 SETD1B SETD2 SETD3 SETDB1 SETX SF1 SF3B1 SF3B2 SFI1 SFN SFPQ SFSWAP SFXN1 SFXN2 SGK2 SGPL1 SGSM2 SGSM3 SGTA SH2D3C SH3D19 SH3GL2 SH3GL3 SHANK1 SHANK3 SHC1 SHC3 SHE SHISA2 SHLD3 SHOC2 SHPRH SIDT2 SIGLEC5 SIL1 SIPA1L2 SIRAL1 SKA1 SKIC2 SKP1 SLC12A5 SLC16A12 SLC16A7 SLC1A6 SLC22A4 SLC24A3 SLC25A14 SLC25A18 SLC25A22 SLC25A3 SLC25A45 SLC25A5 SLC25A6 SLC26A5 SLC26A8 SLC27A4 SLC2A7 SLC30A9 SLC33A1 SLC35D1 SLC38A4 SLC39A10 SLC39A11 SLC39A6 SLC44A2 SLC45A4 SLC46A1 SLC46A2 SLC4A11 SLC4A8 SLC5A3 SLC5A4 SLC66A2 SLC67A2 SLC8B1 SLCO2A1 SLIRP SLIT2 SLITRK4 SLITRK5 SLX4 SMAD6 SMARCA2 SMARCA4 SMARCAL1 SMC1A SMC1B SMC3 SMC6 SMCHD1 SMG1 SMG8 SMIM17 SMTN SMYD2 SNED1 SNRK SNRNP200 SNRPA SNRPA1 SNRPE SNW1 SNX14 SNX25 SNX30 SNX33 SOCS3 SOCS7 SORBS2 SORL1 SOST SOX6 SP100 SPAG1 SPAG6 SPATA31A7 SPATA31D1 SPATA31H1 SPATS2L SPCS3 SPDYE3 SPEF2 SPEG SPEN SPG11 SPHKAP SPIDR SPMAP2 SPON1 SPTA1 SPTAN1 SPTB SPTBN1 SPTBN2 SRCAP SRP72 SRPRB SRPX SRRM3 SRRT SRSF3 SRSF4 SRSF5 SRY SSH2 SSR1 SSRP1 SSX2IP ST3GAL6 ST6GALNAC1 ST6GALNAC5 ST8SIA1 STAG1 STARD13 STARD8 STARD9 STIP1 STK11IP STK17A STK17B STMN4 STOML2 STRADB STRAP STRBP STRN STT3B STX1A STX7 STXBP3 SUCLA2 SUCLG2 SUCO SUGP2 SULF1 SULT1A4 SULT2B1 SUPT20H SUSD6 SWAP70 SWI5 SYCP1 SYDE2 SYNCRIP SYNE1 SYNE2 SYNGR2 SYNJ1 SYT5 SYT8 SYTL2 SZT2 TACO1 TACSTD2 TAF1 TAF1D TAF7L TALDO1 TANC1 TAS2R1 TBC1D10C TBC1D2 TBC1D24 TBC1D2B TBC1D5 TBC1D9B TBPL2 TBXT TCAF2 TCEA1 TCEAL3 TCEANC TCERG1 TCOF1 TCP1 TDRD12 TDRD15 TDRKH TEAD4 TEC TECTA TEDDM1 TEKTL1 TENT2 TENT4B TEP1 TEX13D TEX15 TF TFAM TFAP4 TFB1M TFB2M TFPI2 TFPT TFR2 TFRC TG TGFB1I1 TGM3 TGM7 TGOLN2 THAP11 THAP5 THBS1 THBS3 THEMIS THNSL2 THOC5 THOP1 THRAP3 THRB THSD4 THSD7A THSD7B TIA1 TIAL1 TIGD1 TIMM50 TIMM9 TIMMDC1 TINAGL1 TLCD3A TLE4 TLK1 TLN1 TLR3 TLR7 TLR9 TMA16 TMCC1 TMCC2 TMEM121 TMEM123 TMEM131 TMEM132B TMEM132E TMEM143 TMEM192 TMEM200C TMEM214 TMEM220 TMEM237 TMEM271 TMEM33 TMEM37 TMEM38B TMEM43 TMEM91 TMEM94 TMOD1 TMPO TMX1 TMX2 TNFAIP8 TNFRSF11A TNFRSF12A TNFSF13 TNIK TNMD TNNI2 TNPO2 TOP1 TOPBP1 TP53BP1 TP63 TPM1 TPM2 TPM3 TPR TPTE TPTE2 TRAIP TRAP1 TRAPPC13 TRAPPC9 TRDMT1 TRIM15 TRIM21 TRIM22 TRIM32 TRIM33 TRIM4 TRIM55 TRIM56 TRIM62 TRIM66 TRIP13 TRIR TRMT10C TRMT5 TROAP TRPC4 TRPM5 TRPM8 TRPV6 TSC2 TSFM TSPAN19 TSPAN6 TSR1 TTBK2 TTC12 TTC8 TTLL11 TTLL3 TTLL4 TTLL5 TTLL6 TTLL7 TTN TUBA1C TUBB1 TUBB2B TUBB4B TUBB6 TUBG1 TUBGCP2 TUFM TWF1 TXNDC17 TXNDC5 TXNDC8 TXNDC9 TXNRD3 U2AF1 U2AF2 UACA UBA1 UBA2 UBC UBE2G2 UBE2J2 UBE2NL UBE3C UBE4A UBLCP1 UBN2 UBR1 UBR2 UBR5 UBXN11 UCHL1 UCHL3 UFC1 UGT2B4 UGT3A1 UMODL1 UNC13B UNC5B UNC5C UPF1 UPF3B UQCRC1 UQCRC2 UQCRFS1 USO1 USP11 USP14 USP15 USP16 USP2 USP24 USP28 USP29 USP31 USP34 USP39 USP42 USP46 USP48 UTP11 UTP14C UTP20 UTP23 UTRN UTS2 UTY VAMP7 VARS1 VAX2 VCP VDAC2 VILL VIPR2 VIRMA VIT VMO1 VN1R5 VPS13A VPS13D VPS18 VPS26A VPS26B VPS35L VPS53 VRK1 VSIR VWA3A VWA8 WDR1 WDR17 WDR19 WDR36 WDR41 WDR44 WDR53 WDR7 WDR87 WDTC1 WHRN WNK2 WNK3 WNT2B WNT8A WNT8B WSCD1 WSCD2 WTIP WWC2 XDH XRCC1 XRCC5 YARS1 YARS2 YBX1 YBX3 YDJC YIPF5 YWHAB YWHAZ ZAN ZAR1 ZBED11 ZBTB18 ZBTB6 ZC3H11A ZC3H13 ZC3H3 ZC3HAV1L ZCCHC17 ZCCHC8 ZCWPW2 ZDBF2 ZDHHC17 ZDHHC20 ZDHHC6 ZDHHC9 ZFHX3 ZFP2 ZFP64 ZFPL1 ZFTRAF1 ZFYVE26 ZHX1-C8orf76 ZHX3 ZKSCAN2 ZKSCAN5 ZMIZ1 ZMIZ2 ZNF12 ZNF14 ZNF175 ZNF185 ZNF202 ZNF207 ZNF232 ZNF233 ZNF250 ZNF251 ZNF254 ZNF274 ZNF280C ZNF283 ZNF285 ZNF304 ZNF33A ZNF343 ZNF346 ZNF350 ZNF354B ZNF362 ZNF37A ZNF446 ZNF467 ZNF469 ZNF473 ZNF493 ZNF516 ZNF521 ZNF540 ZNF546 ZNF550 ZNF551 ZNF569 ZNF574 ZNF587 ZNF589 ZNF592 ZNF594 ZNF626 ZNF638 ZNF660 ZNF674 ZNF676 ZNF697 ZNF709 ZNF710 ZNF726 ZNF785 ZNF792 ZNF808 ZNF813 ZNF814 ZNF831 ZNF835 ZNF836 ZNF84 ZNF845 ZNF875 ZNF891 ZNF93 ZNF99 ZNFX1 ZRANB1 ZRANB3 ZSCAN18 ZSCAN20 ZSCAN32 ZSWIM5 ZSWIM8 ZUP1 ZZEF1
Column: 11658_2024_636_MOESM1_ESM.xlsx-targets-Gene_names

Paper: PMC11391738
